Paper: PMC2768585
Gene lists read by software from the paper's tables and supplementary files (Rummagene). Names were converted to human gene symbols, whatever the organism studied; row order is not kept.

Column: pcbi.1000552.s004.xls-all151_No_Breakpoint-Unnamed_3
Caption: All the proteins in this set, their disorder, length and breakpoints are listed in **Table S1**  List of proteins observed in chromosomal translocations. 151 proteins without (Table S1A) and 255 proteins with (Table S1B) breakpoint (latter also indicated). The percentage disorder is also shown.(0.07 MB XLS)  Click here for additional data file
Genes (142): AFDN, ARHGAP20, ARID1A, ARID1B, AUTS2, BBS9, BCL10, BCL11A, BCL2, BCL3, BCL6, BCL7B, BCL7C, BCL9, BRCC3, BTG1, CBFA2T2, CCND1, CDH11, CDKL5, CHCHD7, CHD7, CHEK2, CHST11, CLIP2, CLPTM1, CPA6, DCX, DDIT3, DDX6, DEXI, DISC1, DNAAF4, ETS1, EXOSC2, FBLN1, FCGR2B, FCRL5, FHIT, FNBP1, FOXP1, FOXP2, FSTL3, GFM1, HAS2, HDAC9, HOXA13, HSPBAP1, IKZF1, IL21R, IRF4, KDSR, KMT2B, LCK, LCP1, LHFPL6, LHX4, LIFR, LMO1, LMO2, LRRC8A, LYL1, MAF, MAPK10, MECOM, MED13L, MIPOL1, MLLT11, MRTFA, MTCP1, MUC1, MYC, NPAS3, NSD2, NTNG1, NXF1, OLIG2, OMD, PAX7, PCDH11Y, PCSK7, PHF1, PLAG1, PPP1R12A, PRCC, PRKX, PTPRG, RASSF8, RERE, RGPD8, RHOH, RNF139, ROBO2, SATB2, SEPTIN11, SH3D19, SHANK3, SHROOM4, SLC45A3, SLC49A4, SMARCD1, SMARCD2, SNX3, SRGAP3, SRSF3, SRY, SS18L2, SSX3, SSX5, SSX7, STIL, TAL1, TAL2, TBXAS1, TCL1A, TCTA, TFEB, TFRC, TGFB2, THRAP3, TLX1, TMPRSS2, TNKS, TRPS1, TSN, USP6, XRCC2, XRCC3, XRCC5, XRCC6, ZFHX4, ZFPM2, ZMYM1, ZMYM3, ZMYM4, ZMYM5, ZMYM6, ZNF320, ZNF384, ZNF41, ZNF687, ZNF81

Column: pcbi.1000552.s004.xls-all255_with_Breakpoint-Gene_Name
Genes (252): ABI1, ABL1, ABL2, ACACA, ACSL6, ADD3, AFF1, AFF3, AFF4, AKAP9, ALK, ANKRD28, ARHGAP26, ARHGEF12, ASPSCR1, ASXL2, ATF1, ATIC, BCAS3, BCAS4, BCL11B, BCL7A, BCR, BIRC3, BRAF, BRD4, BRWD3, CAPRIN1, CARS1, CBFA2T3, CBFB, CBL, CCDC28A, CCDC6, CCNB1IP1, CCND3, CDK5RAP2, CDK6, CDKN2A, CDX2, CENPK, CEP43, CHIC2, CIC, CLTC, CNBP, CNTRL, COL1A1, COL1A2, COL6A3, COX6C, CREB1, CREB3L1, CREB3L2, CREBBP, CRTC1, CRTC3, CSF1, DAB2IP, DAZAP1, DDX10, DEK, DRC9, DUX4, EEFSEC, ELL, ELN, EML1, EML4, EP300, EPC1, EPS15, ERC1, ETV1, ETV4, ETV6, EVI5, EWSR1, FCHSD1, FCRL4, FEV, FGFR1, FGFR1OP2, FGFR3, FIP1L1, FLI1, FLT3, FOXO1, FOXO3, FOXO4, FRYL, FUS, GAPDH, GAS7, GIT2, GMPS, GOLGA5, GOPC, GOT1, GPHN, H4C9, HIP1, HLF, HMGA1, HMGA2, HOXA11, HOXA9, HOXC11, HOXC13, HOXD11, HOXD13, HP, HSP90AA1, HSP90AB1, IL2, ITK, JAK2, JAZF1, KAT6A, KAT6B, KIF5B, KMT2A, KNL1, KTN1, LAMA4, LASP1, LPP, MACROD1, MALT1, MAML2, MAP4, MAPRE1, MEF2D, MLF1, MLLT1, MLLT10, MLLT3, MLLT6, MN1, MNX1, MSI2, MSN, MYH11, MYH9, MYO18A, MYO1F, NCKIPSD, NCOA1, NCOA2, NCOA4, NECTIN2, NFKB2, NIN, NONO, NOTCH1, NPM1, NR4A3, NRG1, NSD1, NSD3, NTRK1, NTRK3, NUMA1, NUP214, NUP98, NUTM1, PATZ1, PAX3, PAX5, PAX8, PBX1, PCM1, PDE4DIP, PDGFB, PDGFRA, PDGFRB, PER1, PHF23, PICALM, PIM1, PML, POU2AF1, PPARG, PPP2R2A, PRKAR1A, PRKG2, PRRX1, PRRX2, PSIP1, RABEP1, RAD51B, RANBP17, RANBP2, RAP1GDS1, RARA, RBM15, RET, RNF213, ROS1, RPN1, RUNX1, RUNX1T1, RUNX2, SEC31A, SENP6, SEPTIN5, SEPTIN6, SEPTIN9, SET, SETBP1, SFPQ, SH3GL1, SPECC1, SPTBN1, SS18, SS18L1, SSX1, SSX2B, SSX4B, STAT5B, STRN, SUZ12, SYK, SYT1, TAF15, TCEA1, TCF12, TCF3, TCF7L1, TET1, TFE3, TFG, TFPT, TNFRSF17, TOP1, TPM3, TPM4, TPR, TRD, TRIM24, TRIM27, TRIM33, TRIP11, USP42, WT1, WWOX, YTHDF2, ZBTB16, ZFYVE19, ZMIZ1, ZMYM2, ZNF521

Column: pcbi.1000552.s005.txt--Gene
Caption: compendium of all Pfam domain matches where the breakpoint falls in a domain, see **Table S2**  List of all truncated Pfam domains and their mapping to the fusion proteins using Blastp.(0.01 MB TXT)  Click here for additional data file
Genes (48): AFF1, AFF3, AFF4, ATIC, BCL7A, CBFB, CCDC6, CDK6, CHIC2, CLTC, COL1A1, COL6A3, COX6C, CSF1, DAB2IP, DAZAP1, DDX10, DEK, EEFSEC, ELL, EML1, ERC1, ETV1, ETV4, FGFR1OP2, FOXO1, FOXO3, FOXO4, GOLGA5, H4C9, HOXA9, HSP90AB1, IL2, KMT2A, MSN, MYH11, MYH9, NPM1, NSD3, PBX1, PICALM, RABEP1, RAD51B, RPN1, STAT5B, TCEA1, TPM3, TPM4
